Paper: PMC11891932
Gene lists read by software from the paper's tables and supplementary files (Rummagene). Names were converted to human gene symbols, whatever the organism studied; row order is not kept.

Column: CAM4-14-e70749-s002.docx-2-Gene
Genes (7): CCNA2, CCNE1, CCNE2, CDK2, GAPDH, IFI27, PRR11
